Paper: PMC3217937 (part 7 of 20)
Source: Rummagene, which extracts columns of genes from supplementary tables. Genes are given as human symbols even where the study used another organism, and not in the table's order.

Column: 1756-0500-4-471-S5.XLS-sourceBatch660110-Breast_tumor_metastasis_or_not_van_t_Veer_L_J_et_al
Caption: In the total of 7**5**  Additional file 5Table S4. 72 differentially expressed gene sets  Click here for file
Genes (1822): ABCB1 ABCB10 ABCB4 ABCB6 ABCC10 ABCC4 ABCC9 ABI2 ABL1 ABLIM3 ABT1 ACAA1 ACAA2 ACADS ACADSB ACAT2 ACD ACOT13 ACOT7 ACOX1 ACP6 ACTB ACTL6A ACTR2 ACTR3 ADA ADAM19 ADAM8 ADAMDEC1 ADAMTS7 ADAR ADD1 ADD2 ADGRA2 ADGRG2 ADGRG6 ADIPOQ ADIRF ADM ADRA2B AFF4 AGER AGFG1 AGO2 AGPAT3 AGR2 AGTPBP1 AGTR1 AHCTF1 AHCYL1 AHNAK AHR AIG1 AIMP1 AIP AKR7A3 ALB ALDH1A1 ALDH2 ALDH3A2 ALDH4A1 ALDH6A1 ALG3 ALG6 ALKBH1 ALPP ALYREF AMD1 AMELX AMPH AMY1A ANAPC10 ANG ANGEL1 ANK3 ANKRD1 ANKRD11 ANKZF1 ANLN ANO2 ANP32B ANXA11 ANXA6 AP1M2 AP1S1 AP1S2 AP2B1 AP2M1 APPL1 APPL2 APRT AQP9 ARAF ARAP1 ARF1 ARF4 ARHGAP18 ARHGAP32 ARHGEF3 ARHGEF4 ARIH1 ARL17B ARL2 ARL3 ARL4C ARL4D ARL6IP5 ARMC1 ARMC8 ARPC1B ARPC2 ARPC4 ARPC5 ARPP21 ARRDC1 ART3 ASAH2 ASMTL ASNS ASPM ASPN ATAD2 ATAD3A ATG14 ATG2A ATG5 ATL3 ATP1A2 ATP1B2 ATP1B3 ATP2B4 ATP2C1 ATP5MC2 ATP5MC3 ATP5MF ATP5PF ATP5PO ATPAF2 AURKA AURKB AVEN AZIN1 B3GAT1 B4GALT3 B4GALT5 B9D1 BAGE BAIAP2L1 BANP BBC3 BCAR1 BCAR3 BCKDHB BCKDK BCL11A BCL2 BCL2A1 BECN1 BFSP2 BHLHE40 BICDL1 BIK BIRC5 BLM BMP1 BMP6 BMPR2 BMS1 BNC2 BNIP3 BORCS6 BRAF BRD3 BRD4 BRF1 BRIX1 BTC BTD BTF3 BTG2 BTG3 BTK BUB1 BUD23 C14orf132 C19orf25 C1GALT1 C1QTNF5 C1RL C1orf21 C1orf56 C2 C21orf91 C3orf18 C4A C6orf47 CA9 CABP2 CACTIN CALCOCO1 CALM1 CALN1 CALU CAMLG CAMSAP2 CAP2 CARS1 CARTPT CBFA2T2 CBX6 CCAR2 CCDC106 CCDC167 CCDC180 CCDC191 CCDC74B CCL7 CCL8 CCN4 CCNB2 CCNDBP1 CCNE1 CCNJ CCSER2 CCT3 CCT5 CCT6B CD22 CD28 CD2BP2 CD80 CD99 CDA CDC25A CDC25B CDC42BPA CDC42SE2 CDC45 CDC7 CDH11 CDH15 CDH18 CDH7 CDK1 CDK12 CDK14 CDK16 CDK2AP1 CDKN2C CDKN3 CDS2 CDT1 CDYL CEBPG CELA2B CELF4 CELSR1 CEND1 CENPA CENPE CENPM CENPN CEP170 CEP55 CEP83 CEP85L CEPT1 CERK CETN2 CFAP44 CFB CFDP1 CFL2 CGN CGNL1 CH25H CHD1L CHD5 CHD6 CHD7 CHDH CHEK1 CHFR CHIC2 CHML CHMP1A CHMP2B CHN1 CHPT1 CHRNA5 CHRND CHST3 CHST7 CIAO1 CIAO2B CIAPIN1 CILK1 CILP CIRBP CIT CKAP2 CKAP4 CKAP5 CKLF CKS1B CKS2 CLASP1 CLCN2 CLCN4 CLCN5 CLDN15 CLDN16 CLDN17 CLDN4 CLDND1 CLEC11A CLK2 CLMN CMAS CMC2 CMKLR2 CNGA1 CNIH1 CNIH4 CNN2 CNOT9 CNR1 CNTN1 COG4 COL1A2 COL3A1 COL4A2 COL4A3 COL4A5 COL5A1 COL6A1 COL9A3 COLQ COP1 COPA COPG1 COPG2 COPS8 COPZ1 COPZ2 COQ8A COQ9 CORO1C COX4I1 COX7B CP CPA3 CPA4 CPA6 CPAMD8 CPS1 CPSF3 CPZ CRAMP1 CREB5 CRHR1 CRIPT CRNKL1 CROCC CROT CRTAP CRY2 CRYBA2 CRYGS CRYL1 CSF2RB CSF3R CSNK1E CSPG4 CSTB CSTF2 CTDNEP1 CTDSP1 CTDSPL CTLA4 CTNNA1 CTNND1 CTPS1 CTRB1 CTSV CUL1 CUL2 CUX1 CXCL14 CXCL8 CYB5R4 CYP1A1 CYP1B1 CYP26A1 CYP39A1 CYP3A7 CYRIB CYTH1 CZIB DAPP1 DAZAP1 DAZAP2 DBF4 DBNDD2 DCAF13 DCK DCN DCTN1 DDAH2 DDT DDX17 DDX19A DDX20 DDX28 DDX39A DDX49 DEAF1 DEF8 DEFA3 DEGS1 DELE1 DEPDC1 DEPDC1B DESI2 DET1 DGKI DHCR7 DHX38 DHX9 DIAPH1 DIAPH3 DIO2 DIO3 DISC1 DIXDC1 DLAT DLD DLG1 DLGAP5 DLX2 DMAC2 DNAH1 DNAH7 DNAJB11 DNAJC10 DNAJC17 DNAJC3 DNAJC7 DNAL4 DNALI1 DNM1L DNMBP DNMT3A DNMT3B DOCK1 DOCK3 DOK1 DRD4 DRG2 DROSHA DTL DUOX2 DUSP12 DUSP2 DUSP23 DUSP4 DUX1 DYNC1LI1 DYSF E2F1 EBP ECHDC2 ECI2 ECM2 ECT2 EDC3 EDEM2 EDF1 EED EEF1A1 EEF2 EFCAB14 EFEMP2 EIF2B4 EIF2S2 EIF3C EIF3D EIF3G EIF3L EIF4E2 EIF4G1 ELANE ELAPOR1 ELAVL1 ELF4 ELOVL2 EMC1 EMC8 EMC9 ENAM ENO1 ENOPH1 ENPEP ENTPD1 ENTPD2 ENTPD5 ENTREP3 EPCIP EPHB1 EPN2 EPRS1 EPS15 EPYC ERBB3 ERBB4 ERCC1 ERGIC1 ERMAP ERO1A ESM1 ESPL1 ESR1 ESR2 ESRP1 ESYT1 ETS1 ETV3 EVA1B EVL EWSR1 EXO1 EXOC5 EXOSC8 EXT1 EZH2 F11R F2RL2 F3 F5 FAAH FADS2 FAF1 FAM110B FAM114A2 FAM174B FAM20B FAM219A FANCA FANCL FANCM FASTKD2 FASTKD4 FBLN1 FBP1 FBXL5 FBXO28 FBXO5 FCER1A FCHSD1 FDPS FEN1 FGF18 FGF3 FH FIRRM FKBP1A FKBP3 FLNB FLT1 FLT3 FMO5 FMOD FNDC3B FOSL2 FOXA1 FOXA3 FOXG1 FOXM1 FOXO4 FRMD1 FRY FRZB FST FTO FUT8 FUT9 FXR1 FZD2 FZD5 FZR1 GABPB1 GABRB3 GADD45B GAGE7 GAK GALK1 GALNT2 GAMT GAPDH GAPDHS GART GATA3 GATAD2A GBE1 GBP1 GCH1 GCHFR GCLM GCNT2 GEMIN8 GET4 GFRA1 GGH GIGYF2 GINS2 GJB6 GLA GLG1 GLI3 GLP1R GLRX2 GLS GLT8D1 GLUD1 GMEB1 GML GMNN GMPR2 GMPS GNA11 GNAS GNAZ GNB3 GNB4 GNG11 GNG3 GNGT1 GNPAT GOLGA1 GOLGA6A GOLGB1 GOLM1 GOLT1B GOPC GORASP1 GORASP2 GOT1 GP1BA GP1BB GPD1L GPD2 GPI GPR162 GPR176 GPR3 GPR4 GPR55 GPS2 GPSM2 GPX4 GPX5 GRM2 GRP GSK3B GSTA1 GSTA3 GSTM3 GSTZ1 GTF3C1 GTPBP1 GTPBP4 GTPBP6 GTSE1 GUCY1A1 GUK1 GYPB GYS2 H1-1 H1-3 H1-5 H2AZ1 H2AZ2 H3-3B H3C1 H3C2 H3C3 H4C14 HACD1 HACD2 HACE1 HACL1 HAX1 HBE1 HBEGF HBG1 HCCS HDAC2 HDAC7 HDGF HDHD5 HEATR1 HEBP1 HELLS HEXIM1 HGH1 HIF1A HIKESHI HIP1R HJURP HK3 HMG20B HMGA1 HMGB2 HMGB3 HMGCL HMHB1 HMMR HNRNPA1 HNRNPH1 HOMEZ HOXB3 HPGDS HPRT1 HPSE HRAS HRH1 HRK HSBP1 HSD17B4 HSFX2 HSPA13 HSPA14 HSPA5 HSPA6 HSPE1 HTATIP2 HTR1F HTRA1 IARS1 IARS2 IBSP ICE1 ICMT IDI1 IFITM1 IFT140 IFT38 IFT46 IGBP1 IGDCC3 IGF1 IGF2 IGF2BP1 IGF2BP3 IGFBP4 IGFBP5 IGFBP6 IKBKE IKBKG IL1R1 IL6 ILF2 ILRUN IMPA1 IMPA2 IMPACT IMPDH2 INAVA ING2 INHBC INO80D INPP4A INPP5J INTS11 INTS7 INTS8 INVS IP6K2 IPO5 IPO9 IREB2 IRF2BP1 ISCU ISL2 ITGA2B ITGAE ITGB7 ITGBL1 ITIH2 ITIH3 ITK ITPK1 ITPKB ITPR3 IVNS1ABP JADE2 JAKMIP2 JPT1 KARS1 KAT2B KAT8 KCMF1 KCNA2 KCNH2 KCNJ2 KCNJ4 KCNK2 KCNK5 KCNMB4 KCNQ3 KDELR2 KDM3A KDM4B KHK KIAA1191 KIAA1210 KIAA1217 KIAA1549L KIF13B KIF14 KIF1B KIF20A KIF21A KIF21B KIF23 KIF2C KIF3B KIF4A KIZ KLC4 KLHL24 KLHL5 KLK13 KLK4 KLRC3 KLRD1 KNSTRN KPNA2 KPNA3 KPNA4 KPNA6 KRT18 KRT19 KRT37 KRT4 LAD1 LAGE3 LAMA3 LAMB2 LAMP2 LAMP5 LAPTM4B LARP4B LARS1 LCN1 LCN2 LCP1 LDHA LDHB LETMD1 LGALS8 LGALSL LHX2 LIG4 LILRA2 LIMA1 LIMD1 LIPG LMO7 LNPEP LOXL1 LPCAT1 LPCAT2 LPCAT3 LPIN1 LRAT LRIG1 LRP1 LRP12 LRP8 LRRC17 LRRC3 LRTM1 LSM6 LTA4H LTAP1 LUM LY6H LYSMD1 LZTFL1 MAB21L1 MAD2L1 MAFB MAGEA6 MAGED2 MAGEL2 MAN1A2 MAP1B MAP2 MAP2K5 MAP3K13 MAP4K2 MAP4K4 MAPK7 MAPK8IP1 MAPKAPK2 MAPRE2 MAPRE3 MARCO MARK1 MASP1 MATK MATN3 MB MC1R MCAM MCC MCCC1 MCM10 MCM6 MCM7 MDH2 MDN1 ME1 ME2 MED11 MED9 MEF2D MEGF9 MEIS1 MEIS2 MELK MEMO1 MEPCE MEPE METTL2B MFAP1 MFSD6 MGAT4A MID1 MIP MIS18A MKNK2 MKS1 MLLT10 MLLT11 MLN MLXIPL MMP12 MMP23B MMP9 MMRN1 MN1 MNT MORC2 MPG MPHOSPH6 MPZL1 MRGBP MRNIP MRPL11 MRPL13 MRPL19 MRPL2 MRPL36 MRPL38 MRPL42 MRPL47 MRPS14 MRPS18A MRPS22 MS4A2 MS4A7 MSH5 MSH6 MSL3 MSRB1 MSX2 MTAP MTCH2 MTDH MTFR1 MTHFD2 MTMR2 MTNR1B MTPAP MTPN MTRR MTUS1 MUC8 MVP MXD1 MYB MYBL2 MYLIP MYO10 MYO5C MYOC MYOD1 MYOF MYRIP MZF1 NAA15 NAB1 NACA NAE1 NAIP NAPG NAT1 NAV3 NBL1 NBPF1 NBR1 NCALD NCAPD2 NCAPD3 NCAPG2 NCAPH NCF1 NCOR2 NDC1 NDC80 NDP NDRG4 NDST1 NDST2 NDUFA10 NDUFA2 NDUFAF3 NDUFS6 NECTIN2 NEDD4L NEK2 NEK9 NELL2 NEMP1 NEO1 NET1 NEU1 NF2 NFATC3 NFIB NFIC NFKBIL1 NFYA NHSL3 NINJ1 NIP7 NIPA2 NIPAL3 NISCH NME5 NMT1 NMU NNT NOLC1 NOP10 NOP53 NOS1 NPAS3 NPC1 NPHP1 NPLOC4 NPY1R NR2F1 NR4A2 NR6A1 NRAS NRM NRXN1 NSD2 NSMCE1 NSUN2 NSUN5 NTN4 NTRK2 NUBP1 NUDT21 NUFIP1 NUMA1 NUP155 NUP160 NUP205 NUP210 NUP54 NUP58 NUP93 NUSAP1 NUTF2 NWD2 OAS2 OGDHL OGFOD1 OGN OIP5 OLFML3 OLIG2 OLR1 OMD OPN3 OPRL1 OPRPN OR1F1 OR2S2 OR5I1 OR7E24 ORC2 ORC6 ORMDL1 OSTF1 OTOR OTUD6B OTULINL OXCT1 P2RX3 P2RX4 P2RX5 P2RY1 P3H3 P3H4 P4HA1 P4HB PA2G4 PAFAH1B1 PAG1 PAK6 PALM PALM2AKAP2 PAPPA PAQR3 PAQR5 PARD3 PARP1 PARP16 PARP3 PARP6 PARPBP PAXBP1 PBK PBRM1 PBX2 PCBP2 PCDH17 PCDH8 PCDHB14 PCDHB4 PCDHB7 PCDHB9 PCID2 PCLAF PCM1 PCNA PCNX2 PCP4 PCSK6 PCYT1A PDCD10 PDCD4 PDCD5 PDE4C PDE6B PDGFRL PDHA1 PDHX PDIA4 PDIA6 PDPR PDS5B PDSS1 PDZK1 PECR PEF1 PELI1 PER3 PEX11B PEX12 PEX13 PFDN2 PFDN5 PFKP PGAM1 PGAP2 PGK1 PGM2 PGR PHF1 PHGDH PHLDA2 PHLDA3 PHLDB1 PHPT1 PHTF2 PIGA PIGH PIGV PIK3R2 PIMREG PIR PITPNB PITRM1 PKD1 PKHD1L1 PKIG PKMYT1 PKP4 PLAAT1 PLCB4 PLCH1 PLCXD1 PLD1 PLEKHA1 PLEKHB1 PLEKHH3 PLGRKT PLIN2 PLK2 PLLP PLOD3 PLXNB1 PLXNB3 PLXND1 PNO1 PNP PNPLA4 PNRC2 POFUT1 POLA2 POLD1 POLG POLI POLR2D POLR2H POLR2K POLR3H POM121 POMP POP7 POR POSTN PPARGC1A PPBP PPM1B PPM1F PPM1J PPP1R12A PPP1R13L PPP1R2 PPP1R26 PPP2R3C PPY PRAME PRC1 PRCC PRDM4 PRDX4 PRIM2 PRKAA1 PRKAG1 PRKAG2 PRLR PRODH2 PROM1 PRPF6 PRR13 PRRC2C PRRG1 PRRG2 PRTFDC1 PRY PSAT1 PSD PSEN1 PSMA7 PSMB2 PSMD1 PSMD14 PSMD2 PSMD7 PSME4 PSMG1 PTDSS1 PTGER3 PTGS1 PTPN11 PTPN13 PTPN3 PTPRE PTPRT PTTG1 PTTG2 PTX3 PUM2 PURG PWP2 QDPR QRICH1 QSOX1 R3HDM1 RAB11FIP5 RAB1A RAB22A RAB27A RAB27B RAB3GAP2 RAB4A RAB5C RAB5IF RAB6A RAB8B RABEP1 RABIF RACGAP1 RACK1 RAD21 RAD23B RAD51 RAD51AP1 RAD54L RALGAPA1 RANBP1 RAP2A RAPGEF5 RASA1 RASAL1 RBM26 RBM3 RBM4 RBM47 RBMS1 RC3H2 RCAN1 RCC1 RCOR3 REEP1 REXO4 RFC2 RFC4 RFC5 RFK RFWD3 RGS13 RGS3 RGS5 RHEB RHOB RHOBTB1 RHOBTB2 RIMS2 RIN1 RIPK2 RIT1 RLIM RMDN1 RNASE1 RNASEH1 RNF138 RNGTT RPL10A RPL11 RPL12 RPL14 RPL15 RPL26 RPL27 RPL27A RPL29 RPL32 RPL39L RPL6 RPLP1 RPP14 RPP30 RPRD1A RPRM RPS11 RPS14 RPS15 RPS23 RPS27L RPS4X RPS9 RRM1 RRM2 RRN3 RRP1 RRP15 RRP1B RSL1D1 RSRP1 RSU1 RTN3 RTRAF RUBCN RYR1 S100A8 S100A9 S1PR2 SACS SALL2 SAP30BP SCAF4 SCAMP3 SCD SCGB1D2 SCGB2A2 SCHIP1 SCML1 SCN7A SCUBE2 SDHA SEC14L2 SEC61G SELENON SELENOT SEMA4C SEMG1 SENP1 SENP3 SERBP1 SERF1A SERGEF SERPINA3 SERPINB1 SERPINB10 SERTAD1 SERTAD3 SEZ6L SF3B4 SFRP4 SFT2D2 SGCB SGSM2 SH2B2 SH2D1A SH2D2A SH2D3C SH3BGRL SH3BGRL2 SH3BP2 SH3BP4 SH3GLB2 SH3RF1 SH3RF3 SHC2 SHISA5 SIAE SIN3A SINHCAF SIX2 SKP2 SLC15A2 SLC16A3 SLC16A5 SLC17A2 SLC17A7 SLC22A6 SLC24A1 SLC25A13 SLC2A2 SLC2A3 SLC2A5 SLC31A1 SLC33A1 SLC35E2B SLC37A1 SLC43A3 SLC6A12 SLC7A1 SLC7A5 SLC7A6 SLC7A8 SLCO3A1 SLIT1 SLIT2 SLITRK2 SMAD6 SMARCC2 SMARCD1 SMARCE1 SMC2 SMC4 SMG5 SMG6 SMNDC1 SNAP25 SNRPA1 SNRPG SNTB1 SNU13 SNW1 SNX1 SNX15 SNX8 SOD1 SOD2 SORL1 SOSTDC1 SPAG17 SPAG5 SPAG7 SPARC SPARCL1 SPATA2 SPATA7 SPC25 SPDEF SPEF1 SPEG SPOCK3 SPON1 SPPL2B SPRYD3 SPTBN1 SPTLC1 SRGAP3 SRPK1 SRPK3 SRRM1 SRRM2 SRSF1 SRSF10 SRSF2 SRSF5 SRSF8 SSH3 SSX1 SSX2 ST14 ST18 ST3GAL6 ST7L ST8SIA4 STAM STAM2 STAMBP STARD10 STARD13 STARD7 STAT3 STAT5A STC2 STIL STIP1 STK17B STK24 STK26 STK3 STK32B STK38 STK39 STMN1 STON1 STX16 STX18 STX1A STX4 SUMO1 SURF4 SUSD6 SV2B SYBU SYF2 SYNCRIP SYNJ2BP TAB1 TACC3 TACSTD2 TAF13 TAF15 TAF1C TAF5 TAF9 TALDO1 TASOR TASOR2 TBC1D1 TBC1D13 TBC1D15 TBC1D16 TBC1D22B TBC1D24 TBC1D31 TBC1D7 TBC1D9 TBCD TBCE TBPL1 TBX3 TBX4 TBXAS1 TCEAL1 TCERG1 TCF21 TCF4 TCIM TCN1 TCP1 TCTA TDO2 TECPR1 TECPR2 TECTA TEF TENT4A TESMIN TEX10 TFAP2B TFDP1 TGDS TGFB3 TGIF1 THNSL2 TIA1 TIE1 TIMELESS TIMM44 TIPRL TJP3 TK1 TLE1 TLE3 TLE5 TLK2 TLR3 TM7SF3 TM9SF1 TM9SF3 TMBIM6 TMC6 TMCC2 TMED5 TMEM115 TMEM132C TMEM158 TMEM200B TMEM208 TMEM230 TMEM248 TMEM39B TMEM45A TMEM74B TMEM9 TMOD3 TMPRSS11D TMSB15A TNFSF13 TNFSF9 TNN TNPO3 TNS2 TOPBP1 TOR1AIP2 TP53BP1 TP53INP1 TP63 TP73 TPBG TPGS2 TPI1 TPSAB1 TPT1 TPX2 TRAM1 TRAPPC10 TREM2 TRIM24 TRIM3 TRIOBP TRIP12 TRIP13 TRMO TROAP TRPM4 TRPS1 TRPV1 TRRAP TSPAN2 TSPAN31 TSPY1 TSPYL5 TSR1 TTC28 TTI1 TTK TTLL1 TTLL4 TTN TTYH1 TUBB3 TUBGCP3 TUBGCP4 TUSC2 TUT4 TXN TXNRD1 TYMS TYRP1 U2AF1 UBA2 UBA6 UBE2C UBE2E1 UBE2H UBE2O UBE2Q1 UBE2S UBE2T UBE2V1 UBE3C UBE4B UBQLN1 UBTF UBXN7 UCHL3 UCHL5 UCK2 UGGT1 UGT8 UHRF1 ULK2 UNC13A UQCRC2 UQCRH URB2 USH1C USP1 USP10 USP15 USP22 USP29 USP39 USP4 USP6NL UTP25 VAC14 VAMP3 VCX VEGFA VGF VGLL1 VPREB3 VPS13D VPS26C VPS39 VTI1B WAC WDHD1 WDR12 WDR20 WDR3 WDR5 WDR6 WDR62 WFDC2 WIPF2 WNT11 WNT16 WRAP53 WSB2 WSCD1 XBP1 XPC XPOT XRCC1 YARS1 YEATS4 YIPF1 YJU2 YKT6 YPEL1 YWHAG YWHAQ YWHAZ ZBTB16 ZBTB21 ZBTB22 ZBTB4 ZBTB47 ZBTB48 ZC3H7A ZC3H7B ZCCHC24 ZDHHC13 ZDHHC3 ZDHHC9 ZFAND3 ZFR ZHX3 ZIC2 ZKSCAN3 ZKSCAN4 ZKSCAN7 ZNF112 ZNF134 ZNF136 ZNF16 ZNF174 ZNF219 ZNF222 ZNF223 ZNF264 ZNF274 ZNF324 ZNF407 ZNF410 ZNF423 ZNF44 ZNF443 ZNF446 ZNF544 ZNF571 ZNF629 ZNF646 ZNF706 ZNF777 ZNF80 ZNF91 ZNF93 ZRSR2 ZSCAN32 ZWINT ZYX

Column: 1756-0500-4-471-S5.XLS-sourceBatch660110-Colon_tumor_microsatellite_instability_minus_vs_positive_Koinuma_K_et_al
Caption: In the total of 7**5**  Additional file 5Table S4. 72 differentially expressed gene sets  Click here for file
Genes (1158): AAR2 ABCF1 ABHD10 ABHD18 ACACA ACACB ACAD8 ACAT1 ACE2 ACP1 ACSL4 ACTB ACTR3B ACVR1B ADAM12 ADAM17 ADAM23 ADAMTS6 ADAR ADGRG6 ADPGK ADRA1B ADSL AFG2B AGTPBP1 AGTR1 AHI1 AIDA AIF1 AK2 AK5 AKAP9 AKR1C1 ALDH1A2 ALKBH1 AMFR ANKHD1 ANP32B ANP32E ANXA7 AP1B1 AP1M2 APBA1 APBA2 APIP APOBEC3G APOC1 APOL3 APOL6 AQR ARAP1 AREG ARF6 ARFGAP1 ARFGEF2 ARG2 ARHGAP10 ARHGAP35 ARHGEF17 ARL4A ARL4D ARL6IP1 ARNT2 ARPP19 ARSL ASF1A ASPH ASTN1 ATM ATP10A ATP10B ATP1A2 ATP5F1A ATP5F1C ATP5F1E ATP6AP2 ATP6V0E1 ATP6V1A ATP7A ATP9A ATRN AUTS2 AVL9 AVP B3GALT2 B3GNT2 BAG5 BCAP29 BCL11A BMP2K BNIP3 BPGM BST2 BTG1 BTG3 BTN3A3 BUB1B BUB3 C1QBP C21orf91 C4BPB C5orf15 CA12 CA4 CADPS CALB1 CAMK1 CAMKK2 CAND1 CAPN5 CAPN7 CAPRIN1 CASK CASP10 CASP2 CAV2 CBX6 CCL5 CCL8 CCNA2 CCNB2 CCNE2 CCNI CCNO CCSER2 CCT2 CCT6A CD163 CD1C CD38 CD40 CD74 CD86 CD9 CDC14A CDC14B CDC5L CDC6 CDC7 CDH2 CDHR1 CDHR5 CDK5RAP1 CDKN3 CEACAM1 CEACAM5 CEBPA CENPA CENPN CENPU CEP112 CEP15 CEP164 CEP68 CEPT1 CERS6 CERT1 CES1 CETN3 CFAP20 CFDP1 CFTR CGRRF1 CHD8 CHEK2 CHFR CHKA CHMP7 CHN2 CHPF2 CHRNA5 CITED2 CKMT2 CKS2 CLASP2 CLCA4 CLCN4 CLDN3 CLDN4 CLEC16A CLSTN2 CMC2 CMC4 CNIH1 CNOT8 CNTFR COLEC11 COPS2 COPS3 COPS4 COTL1 COX17 CPD CPNE1 CPOX CRELD1 CRIP1 CRTAP CSNK1G1 CSRP2 CTBP1 CTDSP2 CTNNA3 CTNNB1 CTNNBL1 CTNS CTSB CUL1 CUX1 CXCL10 CXCL11 CXCL14 CXCL9 CYB5A CYP2B6 CYP39A1 CYP3A43 CYP4A11 DAB2 DBF4 DBI DCAF10 DCP1A DCSTAMP DCTD DCTN3 DCUN1D4 DDAH2 DDB2 DDC DDX27 DDX60 DEAF1 DENND5A DEPDC1 DGCR8 DHCR24 DHFR DHRS7 DHRS9 DHX15 DIAPH2 DLG3 DLGAP2 DMTN DNAJA1 DNAJA3 DNAJB6 DNAJC8 DOCK4 DPEP1 DPH2 DPH5 DPYSL3 DR1 DRAM1 DSP DUSP10 DUSP4 DYNC1I2 DYNLT1 DZANK1 E2F3 ECHDC2 ECI1 ECM1 ECT2 EDA2R EDC4 EEF1A1 EHD1 EIF2S1 EIF4A3 EIF4E EIF5 EIF5A EIF5B ELAVL4 ELOVL5 EMC1 EMC3 EMC7 EMID1 EMP1 ENAH ENG ENGASE ENO2 ENTPD3 ENTPD6 EPB41L4B EPCAM EPHA7 EPM2AIP1 EPN1 EPOR ERAP1 ERAP2 ERBIN EREG ERH ERMAP ESS2 ETV5 EXOSC9 EZH2 F12 F13B FABP1 FAH FAM149A FAM169A FAM20B FAM216A FAM3A FAM8A1 FARSA FAS FBLN1 FCGR2A FCGR2B FDFT1 FERMT1 FEZF2 FGF1 FGFR1 FGFR4 FKBP11 FNBP1 FNBP1L FOSB FOXD1 FOXF2 FPR2 FUT4 FUT8 FXN FZD7 G3BP2 GABPA GABRP GAD1 GADD45A GALNT11 GALNT6 GARRE1 GATAD1 GATAD2A GBP1 GBP2 GCAT GCFC2 GCG GCLC GDF5 GDI2 GEMIN7 GGA2 GGCT GGCX GGH GH1 GHITM GHR GINS3 GLO1 GLS2 GLUD1 GLUL GMEB2 GNG11 GNL3L GNLY GORASP2 GPATCH2L GPATCH3 GPD2 GPI GPNMB GPR143 GPRASP3 GPRIN2 GPSM2 GRB10 GRIK2 GRM8 GRPEL1 GRSF1 GSE1 GSPT1 GSTO1 GTF2A2 GYG2 GZMA GZMH H2AJ H2AZ1 H2BC5 H3-3B HBP1 HCCS HCRTR2 HDAC5 HEMK1 HERC4 HHIPL2 HLA-DMA HLA-DMB HLA-DPA1 HLA-DPB1 HLA-DQB1 HLA-DRA HLA-DRB1 HLF HLTF HMGCS2 HMGXB4 HNRNPA1 HNRNPC HNRNPD HNRNPH1 HNRNPL HOXA10 HOXB6 HOXC10 HOXC6 HPF1 HPS5 HPSE HS2ST1 HSD17B1 HSD17B10 HSDL2 HSF1 HSPA1A HSPA4 HSPA4L HSPA5 HSPA8 HSPA9 HSPH1 HTATIP2 HTATSF1 ICA1 ICAM1 ID1 ID3 IDS IER3 IFI30 IFI6 IFIT5 IFRD1 IFT52 IFT57 IFT74 IGF1R IGF2R IL11RA IL15 IL15RA IL17A IL22RA1 IL33 IMPACT INSIG2 INTS13 IRF1 IRGQ ISL1 ITCH ITFG1 ITGA9 ITGB1BP1 ITGB3BP ITGB4 ITGB8 IVNS1ABP JADE1 JADE3 JAG2 JAK2 JARID2 JCHAIN JUN KAT6A KAT6B KAZN KCNJ15 KCNJ3 KCNMB3 KCNQ1 KCNS3 KDSR KHDRBS3 KIF20B KIF21B KIR2DL2 KIR2DL4 KLHL20 KLHL36 KLK1 KLRD1 KPNB1 KRT10 KRT20 KRT23 KRT6B KTN1 L3MBTL1 LAIR2 LAMA5 LAP3 LAPTM4B LARS1 LBH LCK LCOR LDHAL6B LDLR LEFTY1 LGALS8 LGALSL LHX6 LIPA LMO4 LMTK2 LNPEP LONP2 LPCAT1 LPIN1 LRP8 LRRFIP1 LRRK1 LSM5 LTBP1 LY6E LY6G6D LYRM2 MACF1 MACROD1 MAD2L1 MAML1 MANBA MANEA MAP2K1 MAP2K4 MAP2K5 MAP3K1 MAP4K4 MAPKAPK3 MARK3 MASP1 MAT2B MAX MBOAT7 MCM2 MCM5 MCM6 MCUB MDH1 MDM2 ME2 MECOM MED13 MED28 MEGF9 METTL4 MEX3C MFAP1 MFAP2 MFAP3L MICAL2 MKLN1 MLF1 MLH1 MMP2 MNAT1 MOCS2 MORC4 MPP1 MRPL18 MRPL2 MRPS35 MS4A2 MSH2 MSH3 MSR1 MSRB2 MSX1 MTHFD2 MTMR10 MTMR2 MTMR4 MUC5B MVP MXD4 MYBL1 MYH11 MYRIP MZB1 N4BP2L1 NAA15 NAV2 NBN NCAPG NCK2 NDC1 NDC80 NDUFC2 NEIL3 NES NET1 NF1 NF2 NFATC4 NFU1 NFYC NHERF1 NINL NIPBL NIPSNAP1 NLRX1 NME7 NMI NMT2 NOC3L NOLC1 NOP10 NOP53 NOX1 NPM1 NPTX2 NR1I2 NR4A2 NRN1 NRP1 NRTN NSUN3 NUDT1 NUFIP1 NUP133 NUP205 NUP210 NUP50 NUP62 NUP88 NUP98 NUSAP1 NUTF2 NXF1 NXF3 NXPE3 NXPE4 NXPH4 NYNRIN OBSL1 OLFM4 OLFML2A OR1G1 ORC1 ORC4 OSR2 OTUD4 OXA1L OXR1 P3H2 P4HA1 PACSIN3 PADI2 PAFAH1B3 PAICS PAK6 PAM PAPSS1 PARD3 PARP12 PARP2 PARP3 PAX3 PBK PBX1 PBX2 PBXIP1 PCCB PCDH8 PCLAF PCLO PCM1 PCMT1 PCNT PCP4 PCTP PDCD5 PDCD6 PDE10A PDE11A PDE2A PDE4DIP PDGFRA PDGFRL PDHA1 PDLIM5 PEX16 PEX19 PEX3 PF4 PGAM1 PGD PGLS PGM3 PHACTR2 PHACTR4 PHF20 PHF8 PHIP PHYH PI4KB PIAS2 PICALM PIM1 PISD PIWIL1 PKNOX1 PLA2G4A PLAAT4 PLAGL1 PLAGL2 PLAT PLCB4 PLD3 PLEKHA5 PLIN2 PLK4 PLXNB2 PMAIP1 PMEPA1 PNMA1 POLB POLDIP2 POLE2 POLI POLR1B POLR2H POLR2L POLR3D POLR3E POMP PPA1 PPAT PPIB PPID PPM1D PPP1R12A PPP1R14D PPP1R15A PPP1R2 PPP2R2A PPP2R5C PRDX3 PRF1 PRG3 PRKAR1A PRKX PRMT5 PRPF39 PRPF40A PRPSAP2 PRR5L PRSS23 PSIP1 PSMA4 PSMA5 PSMB5 PSMB9 PSMC1 PSMD3 PSME1 PSME2 PSME3 PSMF1 PTBP2 PTBP3 PTCH1 PTGDS PTGER3 PTGS1 PTK6 PTN PTPRD PTPRF PTPRO PUM1 PURA QDPR QPRT R3HDM4 RAB1A RAB27B RAB28 RAB32 RAB33B RAB5IF RAB7A RABGGTB RAD21 RADX RAE1 RAF1 RAI2 RALB RAMP1 RANBP2 RAP2A RARRES1 RASSF1 RB1CC1 RBBP6 RBBP8 RBBP9 RBFOX2 RBM25 RBM5 RBM7 RBMS1 RBP1 RBPJ RBX1 RDH11 REEP5 REPS2 RETREG1 RFX5 RGS10 RGS4 RGS5 RIOK3 RNF138 RNF19B RNF43 RNF5 RNGTT ROBO3 RP2 RPE65 RPIA RPL13 RPL14 RPL21 RPL36AL RPLP1 RPS27L RPS28 RRAGC RRBP1 RRM2 RRP15 RSL24D1 RSU1 RTL8A RTL8C RTN4 RUBCNL RUSF1 RYK RYR2 SAMHD1 SAP30 SAR1A SATB1 SATB2 SBNO1 SCAMP2 SCAP SCN5A SEC14L5 SEC23B SEMA5A SERINC3 SERP1 SERPINE2 SET SEZ6L2 SFXN1 SGCB SGMS1 SGPP1 SH2B3 SH2D4A SHANK2 SHMT2 SHOX2 SIK2 SIRT4 SIX2 SKIC3 SLBP SLC16A1 SLC16A4 SLC16A5 SLC22A3 SLC24A3 SLC25A13 SLC25A21 SLC25A28 SLC25A37 SLC25A4 SLC25A6 SLC26A3 SLC28A2 SLC35A2 SLC35D1 SLC36A1 SLC38A1 SLC3A1 SLC43A1 SLC43A3 SLC4A7 SLC5A3 SLC6A2 SLC7A6 SLC7A7 SLC7A8 SLF2 SMAD1 SMAD2 SMAD5 SMAGP SMARCA4 SMARCC1 SMARCD1 SMC2 SMG5 SNED1 SNRNP40 SNRPD1 SNRPD3 SNX1 SNX10 SNX2 SNX3 SOBP SOCS2 SOWAHC SOX4 SPAG16 SPCS3 SPECC1L SPG7 SPIN2A SPINK1 SPON1 SPRR2B SPRY1 SRGAP2 SRP19 SRP72 SRSF2 SRSF3 SRSF6 SRSF8 SSRP1 STAG1 STAG2 STAT1 STAU1 STMN1 STRN3 STRN4 STUM STX16 STX18 STX3 STX6 SUMO2 SUPT4H1 SURF1 SVIL SYNGR3 SYPL1 TAC1 TACR3 TAF12 TAF1C TANK TASOR2 TBC1D30 TBL1XR1 TCEAL1 TCF7 TCP1 TEFM TENT5A TES TEX10 TFAP2A TFDP1 TFE3 TFEC TFF2 TGFBR2 TGOLN2 TIA1 TIAM1 TIGAR TIMM17B TIMP2 TJAP1 TLCD3A TLR3 TLR5 TM2D3 TM7SF3 TMCC1 TMED10 TMED7 TMEM140 TMEM144 TMEM176A TMEM176B TMEM230 TMEM41B TMEM70 TMOD3 TMSB15A TMT1A TNFAIP8 TNFRSF11A TNFRSF21 TNFSF9 TNNC2 TNPO1 TOR1AIP1 TOX4 TP53AIP1 TP53I11 TPBG TPD52L1 TPH1 TPP1 TRADD TRAF5 TRAK2 TRAPPC2L TRAPPC6A TRD TREX1 TRIAP1 TRIB2 TRIM22 TRIM23 TRIM31 TRIM33 TRIM44 TRIM58 TRIT1 TRO TSC22D1 TSPAN31 TSPAN9 TSR1 TTC12 TTC23 TTI1 TUFT1 TUG1 TUT4 TVP23B TXLNG TXNDC9 TXNIP TXNL1 TYMS UBAP2L UBE2I UBE2K UBE2L3 UBE2L6 UBE3A UBE4B UBQLN2 UBR7 UFD1 UFL1 UPF2 URB2 USP1 USP18 USP36 USP7 USP9Y UTP11 UTP14A UTP18 UXT VAV3 VCPKMT VDR VPS16 VPS37A VPS37C VPS41 WAC WARS1 WARS2 WBP11 WDR44 WDR45 WDR7 WDR76 WDTC1 WFDC1 WIPF2 WIZ WLS WNT5A WWP1 XAF1 XK XPNPEP1 XPO7 XYLT1 YES1 YIPF6 YY1 ZBED4 ZBED8 ZBTB10 ZBTB25 ZBTB35 ZBTB38 ZC3H12A ZC4H2 ZDHHC14 ZFAND5 ZFP36L1 ZFPL1 ZFR ZFX ZMPSTE24 ZNF155 ZNF200 ZNF230 ZNF239 ZNF24 ZNF287 ZNF329 ZNF394 ZNF419 ZNF432 ZNF442 ZNF500 ZNF551 ZNF587 ZNF652 ZNF75D ZNF814 ZSCAN18

Column: 1756-0500-4-471-S5.XLS-sourceBatch660110-Cervical_cancer_vs_normal_Wong_Y_F_et_al
Caption: In the total of 7**5**  Additional file 5Table S4. 72 differentially expressed gene sets  Click here for file
Genes (1100): A2M ABCC6 ABHD18 ACAA1 ACACB ACADVL ACAP1 ACHE ACO1 ACOX1 ACRV1 ACSBG1 ACSL1 ACSM3 ACTN1 ACTR6 ADARB1 ADORA1 ADORA2B AEBP1 AFF4 AGA AGL AGO2 AGRN AIMP1 AKAP12 AKAP13 AKTIP ALAS2 ALDH3B1 ALDH3B2 ALDH5A1 ALDH9A1 AMD1 ANAPC10 ANG ANKRD40 ANXA1 AOAH AP1S2 APBA1 APC APOA1 APOBEC3A APOC1 APOH AQP2 AQP4 ARCN1 ARF4 ARFGAP1 ARG1 ARHGAP1 ARHGAP11B ARHGAP15 ARHGAP19 ARHGAP22 ARHGAP4 ARHGDIA ARHGEF12 ARID4A ARSL ASH2L ASIC1 ASMTL ASPA ATAD2B ATF1 ATF7IP2 ATG9B ATOH8 ATOSB ATP2B1 ATP2B4 ATP5F1B ATP5F1D ATP5IF1 ATP5ME ATP5PB ATP5PO ATP6V0D1 ATP6V1G1 ATRNL1 ATXN1L AURKB BABAM2 BACH1 BAIAP2L1 BAP1 BATF BCAM BCKDHB BCLAF3 BFSP2 BGN BLTP2 BMI1 BRCA1 BRINP2 BSG BTG1 C11orf71 C17orf58 C1QC C1QTNF5 C1R C2CD2 C6orf120 C8A C8B CA2 CA3 CACNA1D CACTIN CAD CAMK2D CAMLG CAMP CAPN2 CAPN5 CARTPT CASP1 CAV1 CAV2 CCDC47 CCL16 CCL19 CCL4L1 CCN1 CCN2 CCNA1 CCNL2 CCR6 CCRL2 CD163 CD163L1 CD180 CD19 CD36 CD55 CD59 CD6 CD68 CD82 CD99L2 CDC16 CDC25B CDC42BPB CDC45 CDC5L CDCA7 CDCA7L CDH1 CDH11 CDH15 CDH17 CDH2 CDK16 CDKN1B CENPC CEP192 CETP CFAP36 CFAP97 CFD CHAF1A CHD9 CHEK1 CHL1 CHRDL2 CIB2 CILP CISD1 CISD3 CKMT1B CLCA2 CLCN5 CLDN4 CLDN5 CLGN CLIC3 CLIP3 CLIP4 CLNS1A CNBP CNIH1 CNKSR2 CNTN2 COG5 COG7 COL4A1 COL5A1 COL7A1 COL8A1 COL9A2 COLEC10 COPS2 CORO1C COX15 COX6B1 COX7A1 COX7A2L CPNE1 CPOX CRCP CRMP1 CRY1 CRYAA CRYBB1 CRYBG3 CSDC2 CSF3R CSNK2A2 CSTB CTBP2 CTH CTNNBL1 CTSH CUL4A CUL9 CUX1 CXCL12 CXCL2 CYB561D2 CYCS CYP3A7 CYP4F12 CYP4F8 CYRIA CYTH1 CYTH2 DAPK1 DBT DCAF13 DCAF7 DCLRE1A DDC DDR2 DDX17 DDX19B DDX24 DDX47 DDX51 DDX55 DELE1 DFFA DHFR DHRS7 DHX34 DHX8 DICER1 DIO2 DLC1 DLD DMAC2L DMP1 DMPK DMTN DNAAF1 DNAJB1 DNAJB2 DPP4 DRG1 DUSP2 DVL2 DYNC1I1 DYNLL2 DYRK3 E2F5 EDDM3A EDNRA EDNRB EEF1D EFEMP1 EFNB3 EFR3A EIF2AK2 EIF2S1 EIF3G EIF4A1 EIF5A EIF5B ELF4 ELK4 ELOA EMC2 EMG1 EMX1 ENO2 ENOX2 ENPP2 ENTPD1 EPB41L1 EPHA5 EPHB2 EPO EPS8 EPS8L1 EPYC ERAP1 ERBB4 EREG ERP44 ETAA1 ETFB EVI5 EWSR1 EXOC3 EXOSC7 EZH2 F2 F2RL3 FAAH FABP1 FABP6 FAM110B FAM3B FANCA FAT1 FAU FBRS FCER1G FDPS FERMT2 FGFR1OP2 FGFR2 FGFR4 FILIP1L FKBP9 FLNC FLRT1 FMO1 FMO3 FMR1 FNDC5 FOXA3 FOXF1 FOXO3 FPR2 FUT1 FYB1 FZD5 FZD6 GALNT3 GAMT GANAB GARRE1 GASK1B GCDH GCLC GCNT1 GFER GFPT1 GFRA2 GGT5 GGTLC2 GJA1 GJB2 GLRB GLT8D1 GLYAT GM2A GNAI1 GNAO1 GOLIM4 GOSR1 GPANK1 GPD1 GPHRA GPR34 GPS2 GRB14 GREM1 GRIA3 GRIN1 GRIN2C GRN GRPEL1 GSE1 GSK3B GSTZ1 GTF2B GTF2H1 GTF3C2 GTPBP2 H2AX H2BC5 H3C4 H4C2 HABP4 HAT1 HBG1 HBZ HDAC1 HEY2 HIPK2 HIRA HLA-A HLA-DOA HLA-DOB HLA-DQB1 HLX HMGN4 HNF1B HNMT HNRNPM HOXD1 HPD HSD11B2 HSD17B2 HSD17B4 HSF4 HSPB2 HTR2C HUWE1 HYAL3 ICAM4 IDI1 IER2 IFIT2 IFIT5 IFNGR2 IFT46 IGF1 IGF1R IGFBP6 IGLL1 IKBKB IKZF5 IL13 IL17RB IL5RA IL6ST IMMT IMP4 IMPA1 IMPA2 INPP4B INSIG1 INSIG2 INSL3 INSL4 INVS IRF8 IRX3 ISCA2 ISG15 ITGA2B ITGAE ITGAV ITGAX ITGB3 ITM2B ITPR2 ITSN2 IVD JAK1 JUND KAT7 KCNE3 KCNH2 KCNK6 KCNMA1 KCTD2 KDM4A KDM6B KIAA0232 KIF1A KIF22 KIF3B KISS1 KL KLF2 KLF3 KLF4 KLHL2 KLRC2 KPNA1 KPNA3 KPNA6 LAD1 LAMA5 LARP1B LCMT1 LCOR LDB3 LDHC LEFTY2 LEPROTL1 LGALS14 LHFPL2 LHX1 LIG1 LIMCH1 LIMS3 LIPA LMCD1 LMNA LMNB2 LMO7 LONP1 LPGAT1 LPP LRPAP1 LRRC17 LRRIQ3 LSM14A LTF LYAR LYRM1 MACF1 MAGI2 MAN1A2 MAN2A2 MAP2K3 MAP2K5 MAP4K1 MAPK1 MAPK14 MAPK3 MAPKAPK2 MAPRE1 MAPRE3 MARCO MAST4 MATN1 MATR3 MB MBTPS1 MCF2L MCM4 MCM6 MDM2 MED13L MEF2C METTL1 METTL18 MGAT1 MGAT4A MGP MITF MKI67 MLANA MMP19 MMS19 MOBP MOCS1 MOV10L1 MPDZ MPHOSPH9 MPI MPZ MRE11 MROH7 MRPL19 MRPL28 MRPS24 MRPS31 MRPS9 MRTFA MSH2 MSH5 MT1F MT1H MTCL3 MTFR1 MTMR2 MTPAP MTSS1 MUC7 MX2 MYCL MYH9 MYL7 MYL9 MYLIP MYO1E MYO6 MZF1 N4BP1 NAA10 NAA50 NAB1 NAE1 NCAM1 NCF4 NCK1 NCKAP1L NCSTN NDST1 NDUFA7 NDUFAF8 NDUFB7 NECAB2 NECTIN3 NEDD9 NFIB NFIX NFKB1 NFRKB NFS1 NHERF1 NINJ1 NIPAL3 NIPSNAP1 NKRF NKTR NME4 NPM1 NPPB NR2F2 NR3C1 NR3C2 NRDC NRGN NSRP1 NT5C2 NT5DC2 NT5E OAS2 OCA2 OCRL OGDHL ONECUT1 ORC2 ORM2 OSBPL6 OTUB1 P3H4 PABPC4 PABPN1 PAK6 PANK2 PANK3 PAX2 PBX1 PCBP1 PCBP2 PCF11 PCYOX1 PDCL PDE4DIP PDE6D PDK1 PEA15 PER3 PFKFB3 PGF PGRMC1 PHACTR1 PHB1 PHB2 PHKA1 PHLPP1 PICALM PID1 PIEZO1 PIGC PIGQ PIK3CA PKD2 PKP2 PLA2G12B PLA2G5 PLA2G7 PLEKHG1 PLEKHG5 PLEKHM1 PLN PLS3 PLXNA3 PLXNB2 PNN POLB POLD2 POLDIP3 POLG2 POLH POLR2B POLR2J2 POLRMT POM121 PON3 POU2F1 POU2F2 POU3F2 POU6F1 PPARG PPID PPME1 PPOX PPP1R11 PPP1R14A PPP1R2 PPP2R1B PPP2R5A PPP3CB PRCP PRELID3B PRIM2 PRKACA PRKD1 PRLR PRPF38B PRPS2 PRPSAP1 PRRC2A PSEN2 PSG4 PSG8 PSMB7 PSMC3 PSMC6 PSMD12 PSMD5 PSMD8 PSME1 PSME4 PSPC1 PSPH PTBP2 PTCD3 PTGIR PTK2 PTP4A1 PTPA PTPN14 PTPN21 PTPRA PTPRB PTPRJ PTPRM PTPRT RAB11A RAB11FIP2 RAB1A RAB2A RAB37 RAB6A RAB7A RAD50 RAD54L RALB RAMP2 RAP2A RAPGEF4 RASL10A RBKS RBM10 RBM15B RBM25 RBP3 RBP5 RCOR1 RECK REEP6 REN RETREG3 RFC4 RFX5 RGCC RGS2 RGS3 RGS6 RHBDF1 RHOJ RHOQ RIBC2 RIDA RLBP1 RLF RLN1 RNASE2 RND3 RNF103 RNF113A RNF13 ROBO1 ROCK1 RPIA RPL10 RPL21 RPL27A RPL31 RPL36AL RPL5 RPS21 RPS28 RPS3 RPS7 RRAGD RRAS RRAS2 RRN3 RRP1 RSAD2 RTCB RTL8A RUBCN RUNX1 RXRA RXRG S100A10 S100A9 S100B S1PR1 SAFB2 SALL2 SAMD14 SCAND1 SCLT1 SDC4 SDCBP SEC23A SEC61G SELENOT SEMA7A SEMG2 SERPINA6 SERPINF2 SERPING1 SERTAD4 SESTD1 SETD5 SETX SF3B2 SFPQ SFTPB SGCB SGPL1 SGSM2 SH3BGR SH3GL2 SH3GLB1 SHC3 SHCBP1 SIN3B SIRT3 SLC16A1 SLC16A5 SLC16A7 SLC17A3 SLC1A4 SLC22A25 SLC24A1 SLC25A16 SLC25A40 SLC25A42 SLC25A46 SLC26A3 SLC28A1 SLC2A2 SLC2A3 SLC35A3 SLC36A4 SLC3A2 SLC4A2 SLC6A1 SLC6A12 SLC6A8 SLC9A5 SLPI SMAD1 SMARCA1 SMARCA2 SMARCD2 SMG7 SMN2 SNCA SND1 SNRNP70 SNRPA1 SOCS5 SON SORBS2 SOX3 SP110 SPAG8 SPAM1 SPART SPHK1 SPI1 SPOP SPOUT1 SPRY1 SPTB SRARP SREBF1 SREBF2 SRGAP3 SRP54 SRPRA SRSF11 SRSF9 SSPN SSR3 ST6GALNAC5 STAM STAT3 STC1 STIL STIM2 STIP1 STMN1 STOM STX11 STX3 STX5 SUB1 SUCLG1 SULT1A1 SULT1E1 SUPT16H SUPT3H SURF1 SWAP70 SYNGR1 SYNJ2 SYNM SYP SYT11 SYT17 TAF10 TAF2 TAGLN TAGLN2 TARDBP TAX1BP1 TBC1D20 TBC1D8B TBCB TBCC TBP TBX4 TCEA2 TCEAL4 TCERG1 TCF12 TCF25 TCF4 TCF7L1 TCN2 TEAD3 TEAD4 TEKT2 TENT5A TERF1 TESK1 TESK2 TET3 TFDP2 TGDS TGFB1I1 TGFB2 TGFB3 TGM2 TGM3 THAP5 THAP6 THBS3 THNSL1 THY1 TIMP2 TK2 TKT TLE4 TLX1 TM2D1 TM4SF18 TM9SF1 TM9SF3 TMBIM6 TMCC1 TMEM127 TMEM184B TMEM47 TMEM94 TMF1 TMX4 TNC TNFRSF10B TNFRSF11B TNFRSF14 TNFRSF17 TNFRSF8 TNFSF10 TNFSF13B TNP1 TOB2 TOMM7 TOPORS TP53I11 TP53TG3B TP53TG5 TPD52 TPI1 TPM4 TPP2 TRAF1 TRAF3IP2 TRAP1 TRIB2 TRIL TRIM13 TRIM15 TRIM27 TRIM33 TRIM35 TRIM73 TRIP10 TROAP TRPA1 TRPC4AP TSBP1 TSC22D4 TSPAN1 TSPOAP1 TSPYL1 TSTD2 TTC17 TTC39A TUBGCP2 TUBGCP3 TXLNA TXNDC17 U2AF1L4 UBA7 UBAP2L UBE2D3 UBE2I UBE3A UBE3B UBE3C UBR3 UBXN8 UCK2 UGCG UGP2 UNC13B UPP1 URB2 UROD UROS USP22 USP34 USP6NL USP9X USPL1 UTY VAMP2 VARS1 VDAC1 VEGFA VEGFD VIRMA VPS26A WAPL WASHC5 WDR26 WDR31 WFDC2 WNT10B WRN WWC3 YJU2B ZBTB11 ZBTB39 ZC3H12C ZFAND5 ZFP36L2 ZFPL1 ZFYVE26 ZKSCAN1 ZKSCAN7 ZMIZ2 ZMYM6 ZMYND10 ZMYND11 ZMYND8 ZNF10 ZNF135 ZNF202 ZNF211 ZNF263 ZNF33A ZNF345 ZNF500 ZNF516 ZNF536 ZNF605 ZNF629 ZNF816 ZNF85 ZNF850 ZNG1E ZSCAN2 ZSCAN26 ZSCAN30 ZXDC
